Paper: PMC11952371
Source: Rummagene, which extracts columns of genes from supplementary tables. Genes are given as human symbols even where the study used another organism, and not in the table's order.

Column: v1.xml-Table_1-Zinc_Transporters
Genes (5): SLC30A1 SLC30A10 SLC30A2 SLC30A9 SLC39A1
